Paper: PMC3018628
Source: Rummagene, which extracts columns of genes from supplementary tables. Genes are given as human symbols even where the study used another organism, and not in the table's order.

Column: 719696.f1.xls-Suppl_CAV-GeneSymbol
Caption: Supplementary Appendix 1: This supplementary material includes the complete list of differentially expressed genes including the probe ID, Gene Symbol and Gene Name along with the information on degree of fold change, q-value, and direction of regulation in advanced CAV as compared to the normal or mild disease.Supplementary Appendix 2: This supplementary material includes the complete list of the GO categories enriched by the significantly differentially expressed genes, including category names with the number of total and changes genes in individual category. It also includes the one-sided Fisher exact p-value and the false discovery rate as calculated by the HTGM algorithm  Click here for additional data file
Genes (193): ABTB2, ACOT7, ALG10, ANK3, ANKRD22, ANKRD36B, APOBEC3A, APOBEC3B, ARHGAP24, ARPC1B, BATF2, BLK, BLOC1S1, BRCA1, BST2, C1QA, C1QB, C6orf141, CA4, CALHM6, CAPS, CCNB2, CCNL1, CCRL2, CD300LF, CD38, CDC14A, CDC50A, CEACAM1, CEACAM3, CENATAC, CEP55, CHMP5, CLEC2D, CLEC4E, COPE, CPAMD8, CSNK1E, CTSF, CXCL10, CXCR5, DCLRE1B, DHFR, DYSF, EDARADD, EGR1, EIF2AK2, ENO3, EPSTI1, ETV7, FAM110B, FAR2, FAS, FCN1, FCRL5, FKBP9, FLOT1, FPR1, FPR2, FYRD1, GBP1, GCNT1, GGT7, GINS2, GNB4, GOLGA8A, GPRASP1, HERC5, IFI35, IFI44, IFI44L, IFI6, IFIT1, IFIT2, IFIT3, IFIT5, IFITM2, IFITM3, IL1RN, IL23A, INPP1, IQCN, ISG15, JPT1, KCNH2, KIFC1, LAP3, LCP1, LDHA, LENG8, LGALS9, LILRA2, LILRA5, LILRB5, LPCAT2, LY6E, MCEMP1, MCM4, MEGF6, MMP8, MMP9, MND1, MS4A1, MX1, MYBL1, MYL6, MYO1G, NCF4, NCOA7, NKTR, NMI, NUCB1, NUP210, OAS1, OAS2, OAS3, OGA, OLFM4, OR5T2, PAK1, PARP9, PCNA, PCNX2, PGAM1, PHF5A, PKD2L1, PLA2G4A, PLAC8, PLD3, PLSCR1, PLXDC1, PML, PNISR, PPP2R5C, PPP3CC, PRP4K, PRRG4, PSMB3, PSTPIP2, RBBP6, RCC1L, RETN, RGPD5, RNF126, RNF150, ROBO3, RORA, RSAD2, S100A12, S100A6, S100A9, SCARB2, SEC24D, SEC31B, SECTM1, SERPINA2, SERPING1, SF1, SGSH, SIGLEC1, SLC26A11, SMG1, SQOR, STARD9, STAT1, STAT3, STXBP2, SULT1A1, SULT1A2, SULT1A4, SYNE2, TCN1, TCN2, TLR1, TLR4, TLR6, TMC6, TMEM140, TNFAIP6, TPMT, TSEN54, TSPOAP1, UHRF1, USP18, USP34, VAMP5, ZDHHC11, ZFYVE28, ZMAT1, ZMIZ2, ZNF395, ZNF783, ZSCAN18

Column: JTRAN2010-719696.nxml--GS
Caption: .104. SAM-based differentially expressed genes and the corresponding RT-PCR gene P-values showed good concordance (**Table 4**)  PCR corroboration of differentially expressed genes and Microarray-based FDRFPRL1S100A9CXCL10bCXCL10aPRO1073MMP9ENO1FAS
Genes (40): ANKRD22, BATF2, BLOC1S1, BST2, CALHM6, CD38, CDC14A, CENATAC, CXCL10, DCLRE1B, EGR1, EIF2AK2, EPSTI1, FYRD1, GNB4, HERC5, IFI44, IFI44L, IFI6, IFIT1, IFIT2, IFIT3, IFITM2, IFITM3, ISG15, LAP3, LCP1, LY6E, MMP8, MX1, OAS2, PLAC8, PLSCR1, RSAD2, SCARB2, SECTM1, SERPING1, SIGLEC1, STXBP2, SULT1A1

Column: JTRAN2010-719696.nxml--Gene
Genes (6): CCNL1, ENO1, FAS, FPR2, MMP9, S100A9
